Paper: PMC12317086 (part 1 of 2)
Gene lists read by software from the paper's tables and supplementary files (Rummagene). Names were converted to human gene symbols, whatever the organism studied; row order is not kept.

Column: 41598_2025_11807_MOESM2_ESM.xlsx-Proteins_6_Samples_Log2FC_0_6-Unnamed_2
Genes (1481): A1BG, AARS1, ABAT, ABCB8, ABCC1, ABCE1, ABCF1, ABCF2, ABHD14B, ABI1, ABRACL, ACAA2, ACACA, ACAT2, ACIN1, ACLY, ACO2, ACOT1, ACOT7, ACP1, ACSL4, ACTB, ACTG2, ACTL6A, ACTN1, ACTN2, ACTN4, ACTR2, ACTR3, ACY1, ACYP1, ACYP2, ADA, ADH5, ADK, ADRM1, ADSL, ADSS2, AGAP1, AGBL3, AGFG2, AGO2, AGO3, AGR2, AHCY, AHCYL1, AHNAK, AHSA1, AIFM1, AIMP1, AIP, AK1, AK2, AKAP12, AKR1A1, AKR1B1, AKR1B10, AKR1C1, AKR1C3, AKR7A2, AKT1S1, ALAD, ALB, ALCAM, ALDH16A1, ALDH1A3, ALDH3A1, ALDH9A1, ALDOA, ALDOC, ALYREF, AMOT, ANP32A, ANPEP, ANXA1, ANXA11, ANXA2, ANXA3, ANXA4, ANXA5, ANXA6, ANXA7, ANXA8, ANXA8L1, AP1B1, AP1G1, AP1M1, AP1M2, AP1S1, AP2A1, AP2A2, AP2B1, AP2M1, AP3D1, APEH, APEX1, APMAP, APOBEC3C, APOBEC3D, APP, ARCN1, ARF3, ARFIP1, ARHGAP1, ARHGDIA, ARHGDIB, ARIH1, ARMC3, ARPC1A, ARPC1B, ARPC2, ARPC3, ARPC4, ARPC5, ARPC5L, ARPP19, ASB6, ASDURF, ASS1, ATG3, ATG7, ATIC, ATL3, ATP12A, ATP1A1, ATP1B1, ATP1B3, ATP2A2, ATP5F1A, ATP5F1B, ATP6V0D1, ATP6V1A, B2M, BAG2, BAG3, BAG6, BAIAP2L1, BANF1, BCAM, BCAP31, BCAR1, BCAS2, BCAT1, BCLAF1, BID, BIN1, BKGD, BLVRA, BLVRB, BOLA2, BPNT1, BRCC3, BRIX1, BRK1, BROX, BSG, BUB3, BUD31, BZW1, BZW2, C1QBP, C1orf116, C8orf82, CACNA1A, CACYBP, CAD, CALB2, CALCOCO2, CALD1, CALM3, CALR, CALU, CAMK2D, CAND1, CANX, CAP1, CAP2, CAPG, CAPN1, CAPN2, CAPNS1, CAPRIN1, CAPS, CAPZA1, CAPZA2, CAPZB, CARM1, CARS1, CASP3, CAST, CAT, CAV1, CAVIN1, CAVIN3, CBR1, CBX1, CBX3, CBX5, CCAR1, CCAR2, CCDC124, CCDC142, CCDC25, CCDC27, CCDC6, CCNK, CCS, CCT2, CCT3, CCT4, CCT5, CCT6A, CCT7, CCT8, CD151, CD44, CD55, CD59, CD9, CDA, CDC37, CDC42, CDCP1, CDK5R1, CDK6, CDV3, CELF1, CENPA, CES1, CFDP1, CFL1, CGAS, CHML, CHMP1B, CHMP2A, CHORDC1, CHP1, CIAO2A, CKAP4, CLDND1, CLIC1, CLIC4, CLINT1, CLTA, CLTC, CLUH, CMAS, CMBL, CNBP, CNDP2, CNN1, CNOT1, CNOT12, CNP, CNTN3, CNTNAP4, COG4, COPA, COPB1, COPB2, COPE, COPG1, COPS2, COPS3, COPS4, COPS5, COPS6, COPS8, COPS9, COPZ1, CORO1B, CORO1C, COTL1, COX5B, COX6B1, CPNE1, CPNE3, CPOX, CPPED1, CPSF6, CRABP2, CREG1, CRIP1, CRK, CRYZ, CS, CSDE1, CSE1L, CSNK2A1, CSNK2B, CSRP1, CST3, CSTB, CSTF1, CSTF2, CSTF3, CTBP2, CTNNB1, CTNNBL1, CTNND1, CTPS1, CTSC, CTSD, CTTN, CUL1, CUL2, CUL3, CUL4B, CWC15, CYB5R3, CYCS, CYFIP1, CYRIB, CZIB, DAP, DARS1, DAZAP1, DBI, DBN1, DBNL, DCAF8L2, DCTD, DCTPP1, DDAH1, DDB1, DDB2, DDI2, DDX1, DDX17, DDX18, DDX21, DDX23, DDX39A, DDX39B, DDX42, DDX46, DDX5, DDX6, DERA, DHCR7, DHPS, DHX15, DHX9, DIABLO, DIAPH1, DKC1, DLAT, DLD, DLG1, DLST, DNAI1, DNAJA1, DNAJA2, DNAJB1, DNAJC7, DNAJC9, DNASE2, DNM1L, DNMT1, DNPEP, DPM3, DPP3, DPP9, DPYSL2, DSP, DSTN, DTYMK, DUSP23, DUT, DYNC1H1, DYNC1I2, DYNC1LI1, DYNLL1, DYNLRB1, DYNLT1, EBNA1BP2, ECH1, ECI1, EDF1, EEA1, EEF1A1, EEF1A2, EEF1B2, EEF1D, EEF1G, EEF2, EFHD2, EFTUD2, EGFR, EHD1, EIF1, EIF1AX, EIF2AK4, EIF2S1, EIF2S2, EIF2S3, EIF3A, EIF3B, EIF3C, EIF3D, EIF3E, EIF3G, EIF3H, EIF3I, EIF3J, EIF3K, EIF3L, EIF4A1, EIF4A2, EIF4A3, EIF4B, EIF4E, EIF4E2, EIF4G1, EIF4H, EIF5, EIF5A, EIF5B, EIF6, ELOB, EMD, EML2, EML4, ENAH, ENO1, ENO2, ENO3, ENOPH1, ENPP1, EPB41L2, EPCAM, EPDR1, EPHA2, EPPK1, EPRS1, EPS8L2, ERAP1, ERH, ERLIN1, ERO1A, ERP29, ESD, ESYT1, ETF1, ETHE1, EWSR1, EXOSC4, EXOSC6, EXOSC7, EZR, F3, FABP5, FAF1, FAH, FAHD1, FAM234A, FAM50A, FANCF, FARSA, FARSB, FASN, FBL, FBP1, FBXW11, FDPS, FEN1, FH, FKBP1A, FKBP2, FKBP3, FKBP4, FLII, FLNA, FLNB, FLNC, FLOT1, FLOT2, FLT1, FMR1, FNBP1, FSCN1, FTH1, FTO, FUBP1, FUS, FXN, FXR1, G3BP1, G6PD, GALNT2, GANAB, GAPDH, GAR1, GARS1, GART, GBE1, GCC2, GCLC, GCLM, GCN1, GCSH, GDA, GDI1, GDI2, GFPT1, GGCT, GLO1, GLOD4, GLP2R, GLRX, GLRX3, GLUD1, GLUL, GMDS, GMFB, GMPS, GNA13, GNAI2, GNAS, GNB1, GNB2, GNB4, GNG12, GNL1, GNPDA1, GNPNAT1, GNS, GOLGA6L6, GOLGA7, GOT1, GOT2, GPHN, GPI, GPRC5A, GPS1, GRHPR, GSN, GSPT1, GSR, GSS, GSTO1, GSTP1, GSTZ1, GTF2F1, GTF2H1, GTPBP1, GTPBP4, GYG1, GYS1, H1-2, H1-3, H1-4, H1-5, H2AC20, H2AC21, H2AC25, H2AX, H2AZ2, H2BC12, H2BC13, H2BC21, H3-3A, H3C1, H3C15, H4C1, HACD3, HACL2, HAGH, HARS1, HCFC1, HDAC2, HDGF, HDHD3, HDLBP, HEBP1, HEXB, HEXIM1, HGS, HIBCH, HK1, HLA-A, HLA-B, HLA-C, HLA-G, HMBOX1, HMGA1, HMGB1, HMGB2, HMGCS1, HMGN2, HMOX2, HNRNPA0, HNRNPA1, HNRNPA2B1, HNRNPA3, HNRNPAB, HNRNPC, HNRNPD, HNRNPDL, HNRNPF, HNRNPH1, HNRNPH3, HNRNPK, HNRNPL, HNRNPM, HNRNPR, HNRNPU, HNRNPUL1, HNRNPUL2, HP1BP3, HPCA, HPRT1, HSD17B10, HSD17B4, HSP90AA1, HSP90AB1, HSP90B1, HSPA1B, HSPA1L, HSPA4, HSPA5, HSPA6, HSPA8, HSPA9, HSPB1, HSPBP1, HSPD1, HSPE1, HSPH1, HTATIP2, HUWE1, HYOU1, HYPK, IARS1, IDH1, IDI1, IFT25, IGF2R, IGFBP4, IKBKE, ILF2, ILF3, IMPA1, IMPA2, IMPDH2, INSC, INTS13, IPO5, IPO7, IPO9, IQGAP1, IRGQ, ITGA2, ITGA3, ITGA6, ITGB1, ITGB3, ITGB4, ITPA, JPT1, JPT2, JUP, KARS1, KCTD12, KCTD3, KHDRBS1, KHSRP, KIF5B, KIFBP, KLK6, KPNA1, KPNA2, KPNB1, KRAS, KTN1, KYNU, LAMB1, LAMP1, LANCL1, LAP3, LARP1, LASP1, LBR, LCP1, LDHA, LDHB, LDLR, LGALS1, LGALS3, LGALS3BP, LGALS8, LIN7C, LMAN1, LMAN2, LMNA, LMNB1, LMNB2, LONP1, LRPAP1, LRPPRC, LRRC20, LRRC47, LRRC59, LRRFIP1, LSM2, LSM3, LSM5, LSM7, LSM8, LTA4H, LUC7L2, LUC7L3, LYPLA2, M6PR, MACF1, MACROH2A1, MAGOH, MAK16, MAP1B, MAP1S, MAP2K1, MAP4, MAPK1, MAPK3, MAPRE1, MARCKS, MAT2A, MAT2B, MATR3, MBOAT7, MCCC2, MCM2, MCM3, MCM5, MCM7, MCTS1, MDH1, MDH2, ME1, MEAK7, MELTF, MEMO1, METAP1, METAP2, MFHAS1, MIEN1, MIF, MMP14, MNAT1, MORF4L1, MPG, MPST, MRI1, MRPL39, MRTFB, MRTO4, MSN, MT1X, MTA2, MTAP, MTHFD1, MTPN, MTREX, MVD, MVP, MYDGF, MYG1, MYH14, MYH9, MYL12B, MYL6, MYO18A, MYO6, MYOF, NAA10, NAA15, NAA20, NAA50, NACA, NACA2, NAMPT, NANS, NAP1L1, NAP1L4, NARS1, NASP, NAT10, NAXE, NCBP1, NCKAP1, NDRG1, NDUFB5, NECAP2, NEDD8, NEK2, NEK9, NENF, NFU1, NHERF1, NHERF2, NHLRC2, NHP2, NIBAN2, NIF3L1, NIT2, NLE1, NME1, NME2, NMNAT1, NMT1, NNT, NONO, NOP10, NPC2, NPEPL1, NPEPPS, NPLOC4, NPM1, NPTN, NQO1, NQO2, NRDC, NSF, NSFL1C, NSUN2, NT5C1B, NT5DC1, NT5E, NUCKS1, NUCLEOLIN, NUDC, NUDCD1, NUDT16, NUDT5, NUMA1, NUP155, NUP214, NUP37, NUP50, NUP62, NUP93, NUP98, NUTF2, OLA1, OPA1, OSBP, OTUB1, P4HB, P4HTM, PA2G4, PAAF1, PABPC1, PABPC4, PACSIN2, PACSIN3, PAFAH1B1, PAFAH1B3, PAICS, PAIP1, PAK2, PALLD, PALM2AKAP2, PARK7, PARP1, PAXX, PBDC1, PCBD1, PCBP2, PCDHB7, PCMT1, PCNA, PCNP, PCYT2, PDAP1, PDCD6IP, PDE6D, PDIA3, PDIA4, PDIA6, PDLIM1, PDLIM5, PDLIM7, PDXDC1, PEBP1, PEPD, PFAS, PFDN1, PFDN2, PFDN4, PFDN6, PFKM, PFKP, PFN1, PFN2, PGAM1, PGD, PGK1, PGLS, PGM1, PGM2, PGM3, PGP, PGRMC1, PHB2, PHF5A, PHGDH, PHPT1, PIN1, PIR, PITPNA, PITPNB, PKM, PLAA, PLBD2, PLCB3, PLD3, PLEC, PLIN3, PLRG1, PLS1, PLS3, PMM2, PNP, PNPO, PODXL, POGLUT3, POLD2, POLR1C, POLR2A, POLR2H, POLR2L, POP1, POP7, POR, PPA1, PPA2, PPAT, PPCS, PPIA, PPIB, PPID, PPIF, PPL, PPM1F, PPM1G, PPME1, PPP1CA, PPP1R14B, PPP1R2B, PPP1R7, PPP2CB, PPP2R1A, PPP2R2A, PPP3CA, PPP3R1, PPP5C, PPP6C, PPWD1, PRDX1, PRDX2, PRDX3, PRDX4, PRDX5, PRDX6, PREP, PREPL, PRKACA, PRKAR2A, PRKCA, PRKCSH, PRKDC, PRMT1, PRMT5, PRNP, PRPF19, PRPF4, PRPF40A, PRPF8, PRPS2, PRPSAP1, PRPSAP2, PRRC1, PRRC2A, PRRC2C, PSAP, PSAT1, PSMA1, PSMA2, PSMA3, PSMA4, PSMA5, PSMA6, PSMA7, PSMB1, PSMB2, PSMB3, PSMB4, PSMB5, PSMB6, PSMB7, PSMB8, PSMC1, PSMC2, PSMC3, PSMC4, PSMC5, PSMC6, PSMD1, PSMD10, PSMD13, PSMD2, PSMD3, PSMD4, PSMD5, PSMD6, PSMD7, PSMD8, PSMD9, PSME1, PSME2, PSME3, PSME3IP1, PSME4, PSMF1, PSMG2, PSMG4, PSPC1, PSPH, PTBP1, PTGES, PTGES3, PTGR1, PTK2, PTMA, PTMS, PTPA, PTPN11, PUF60, PURA, PYGB, PYGL, PYM1, QNG1, QPRT, RAB11A, RAB14, RAB1A, RAB1B, RAB21, RAB2B, RAB5C, RAB6A, RABGGTB, RAC2, RACK1, RAD21, RAD23A, RAE1, RALB, RALY, RAMAC, RAN, RANBP1, RAP1B, RARS1, RBBP4, RBBP5, RBBP7, RBBP9, RBM12, RBM14, RBM25, RBM8A, RBMX, RBX1, RCC1, RCC2, RCN1, RCN2, RDX, RECQL, REXO2, RHOA, RHOC, RNF2, RNF40, RNH1, RNMT, RNPEP, RNPS1, ROCK2, RPA1, RPIA, RPL10, RPL10A, RPL11, RPL12, RPL13, RPL13A, RPL14, RPL15, RPL17, RPL18, RPL18A, RPL19, RPL21, RPL22, RPL23, RPL23A, RPL24, RPL26, RPL27, RPL27A, RPL28, RPL29, RPL3, RPL30, RPL31, RPL32, RPL34, RPL35A, RPL36AL, RPL37, RPL37A, RPL4, RPL5, RPL6, RPL7, RPL7A, RPL8, RPL9, RPLP0, RPLP1, RPLP2, RPN1, RPN2, RPP30, RPRD1B, RPS10, RPS11, RPS12, RPS13, RPS14, RPS15, RPS15A, RPS16, RPS17, RPS18, RPS19, RPS2, RPS20, RPS21, RPS23, RPS25, RPS26, RPS27A, RPS27L, RPS28, RPS3, RPS3A, RPS4X, RPS5, RPS6, RPS7, RPS8, RPS9, RPSA, RRBP1, RRM2, RSL1D1, RTCB, RTN4, RUVBL1, RUVBL2, S100A10, S100A11, S100A16, S100A6, SAE1, SAFB, SARS2, SART3, SBNO2, SCAMP2, SCAMP3, SCAMP4, SCARB2, SCRN1, SDCBP, SDF2, SDHA, SEC11A, SEC23B, SEC23IP, SEC24C, SEC24D, SEH1L, SEPTIN11, SEPTIN2, SEPTIN7, SEPTIN9, SERBP1, SERPINB1, SERPINB5, SERPINB6, SERPINB8, SERPINH1, SET, SETD7, SF1, SF3A1, SF3A3, SF3B1, SF3B2, SF3B3, SF3B4, SFN, SFPQ, SGTA, SH3BGRL, SH3BGRL3, SHMT1, SHMT2, SHPK, SKP1, SLC16A1, SLC16A3, SLC25A5, SLC25A6, SLC2A1, SLC2A3, SLC31A1, SLC3A2, SLC43A3, SLC44A2, SLC52A2, SLC7A1, SLC7A5, SLITRK6, SMARCA5, SMARCC2, SMC1A, SMC3, SMC4, SMPD4, SMS, SMU1, SMURF1, SND1, SNRNP200, SNRNP70, SNRPA, SNRPA1, SNRPB, SNRPB2, SNRPD1, SNRPD2, SNRPD3, SNRPE, SNRPF, SNRPG, SNW1, SNX5, SOD1, SORD, SPAG9, SPATA31H1, SPCS2, SPINT2, SPTAN1, SPTBN1, SPTBN2, SPTLC1, SQSTM1, SRM, SRP14, SRP19, SRP54, SRP9, SRPK1, SRSF1, SRSF10, SRSF2, SRSF3, SRSF5, SRSF6, SRSF7, SRSF9, SSB, SSBP1, SSR4, SSRP1, ST13, STAMBP, STIP1, STK25, STMN1, STRAP, STRN, STT3B, STUB1, STX4, STX6, SUB1, SUGT1, SUMF2, SUMO1, SUMO2, SUPT16H, SUPT5H, SUPT6H, SYAP1, SYNCRIP, SYT16, TACSTD2, TAF15, TAGLN2, TALDO1, TARDBP, TARS1, TBC1D24, TBCA, TBCB, TBL1XR1, TCAF1, TCHHL1, TCOF1, TCP1, TDP2, TDRD6, TES, TFG, TFR2, TFRC, TGM2, THOP1, THRAP3, TIAL1, TIMM10, TIPRL, TJP1, TKFC, TKT, TLE3, TLN1, TMED10, TMED5, TMOD3, TMPO, TNPO1, TOP1, TOP2A, TOP2B, TP53I3, TPD52, TPD52L2, TPI1, TPM1, TPM2, TPM3, TPM4, TPP2, TPR, TPT1, TRA2B, TRAP1, TRAPPC3, TRIM28, TRIP10, TRMT112, TRMT61A, TRNT1, TSLIG3B, TSN, TSPAN14, TST, TTLL12, TUBA1A, TUBA1C, TUBA4A, TUBA8, TUBB, TUBB1, TUBB3, TUBB4B, TUBB6, TUBG1, TUFM, TWF1, TWF2, TXLNA, TXN, TXN2, TXNDC17, TXNDC5, TXNDC9, TXNL1, TXNRD1, U2AF1, U2AF2, UACA, UAP1, UBA1, UBA2, UBAP2L, UBE2D1, UBE2E2, UBE2H, UBE2K, UBE2L5, UBE2N, UBE2O, UBE2V1, UBFD1, UBQLN1, UBQLN2, UBR4, UCHL1, UCHL3, UFD1, UGDH, UGGT1, UGP2, UMPS, UNC13D, UPF1, UQCRB, UQCRFS1, UROD, USP11, USP14, USP5, USP7, USP9Y, VAMP3, VAMP8, VAPA, VAPB, VARS1, VASP, VAT1, VBP1, VCL, VCP, VDAC1, VIM, VPS25, VPS26A, VPS29, VPS35, VTA1, WARS1, WASHC5, WDR1, WDR6, WDR77, WNK3, XPNPEP1, XPO1, XRCC5, XRCC6, XRN2, YARS1, YBX1, YBX3, YKT6, YTHDF3, YWHAB, YWHAE, YWHAG, YWHAH, YWHAQ, YWHAZ, ZBTB4, ZCCHC8, ZNF207, ZNF232, ZNF536, ZNF646, ZYX, ZZZ3

Column: 41598_2025_11807_MOESM2_ESM.xlsx-Cit_Peptides_5_Samples-Unnamed_2; 41598_2025_11807_MOESM5_ESM.xlsx-Cit_PC9-par_vs_apoDBs-Gene
Genes (163): AARS1, ABCB8, ACTB, ACTG2, ACTN1, ACTN4, AHNAK, AIFM1, AIMP1, AKR1B10, ALYREF, ANXA1, ANXA2, ANXA4, ANXA5, ANXA6, ARMC3, ASB6, ATP5F1B, BOLA2, CAD, CALM3, CAPN1, CCDC142, CCT8, CD44, CD55, CLTC, CMAS, COG4, COPB2, CPOX, CS, CSE1L, CTSD, CZIB, DARS1, DDAH1, DLAT, DLST, DPP3, EEF1A1, EEF1A2, EEF2, EIF3D, ENO1, EPHA2, FASN, FLNA, FLNB, FLNC, FSCN1, G6PD, GAPDH, GLP2R, GLUD1, H2AC20, H2AC21, H2BC13, H2BC21, H4C1, HDGF, HNRNPA1, HNRNPA2B1, HNRNPAB, HNRNPC, HNRNPD, HNRNPH1, HNRNPK, HNRNPM, HNRNPU, HPRT1, HSP90AA1, HSP90AB1, HSPA4, HSPA8, HSPA9, IKBKE, ITGB1, JPT2, KIFBP, LDHB, LMNA, MAGOH, MDH2, METAP1, MSN, MVP, MYH9, MYL12B, NDRG1, NHERF1, NIT2, NSFL1C, P4HTM, PAK2, PARK7, PDIA3, PEBP1, PGM2, PKM, PLEC, PPIA, PPP2CB, PRDX6, PRMT5, PRPF4, PSMA1, PSMA7, PSMB5, PSMC3, PSMC4, PSMC6, PSMD7, PSMD9, RNF40, RPL10, RPL3, RPS14, RPS16, RPS2, RPS8, RPSA, RTN4, RUVBL2, S100A16, SART3, SBNO2, SEPTIN2, SEPTIN9, SET, SFN, SLC2A1, SLC7A1, SMPD4, SRSF1, SRSF10, SRSF3, SSB, TBC1D23, TFR2, TKT, TPD52L2, TPT1, TUBA1A, TUBA4A, TUBB, TUBB1, TUBB3, TXNRD1, UBA1, UBE2K, UBE2O, UGDH, VARS1, VCP, VIM, WNK3, XPO1, YWHAE, YWHAQ, YWHAZ, ZNF232

Column: 41598_2025_11807_MOESM2_ESM.xlsx-modified_for_figure_2-Citrullinated_peptides_changed_in_any_of_the_comparisons_Log2FC_0_6_and_pvalue_0_05_Xcorr_1_5_and_with_unambiguous_localization
Genes (8): ANXA1, ANXA2, H2BC21, H4C1, HNRNPM, MYL12B, SET, SLC7A1

Column: 41598_2025_11807_MOESM3_ESM.xlsx-Peptides_Citrul-; 41598_2025_11807_MOESM3_ESM.xlsx-peptides-cit_100value-
Genes (299): ACADVL, ACIN1, ACTB, ACTN1, ACTN4, ADI1, AGO2, AHNAK, AHNAK2, AIF1, AIFM1, AIMP1, AKAP12, AKR1A1, AKR1B1, AKR1B10, ALAD, ALDH3A1, ALDH7A1, ALDOA, ALYREF, ANXA1, ANXA11, ANXA2, ANXA3, ANXA5, ANXA6, AP1M1, APEX1, ARHGDIB, ARPC1B, ARPC2, ATIC, ATOX1, ATP11B, ATP6V1B2, AZU1, BTF3L4, CALM3, CALR, CANX, CAPN1, CAPN2, CAPZB, CAST, CAT, CAVIN1, CAVIN3, CCDC86, CCT3, CDA, CIRBP, CNPY2, CORO1A, CPSF6, CST3, CTSG, CTTN, DBI, DBNL, DCTD, DCTN2, DCTPP1, DDB1, DEK, DHX9, DIDO1, DNAJA2, DPP9, DPYSL2, DYNC1I2, DYNC1LI1, EDF1, EEF1A1, EEF1D, EEF2, EIF2S3, EIF3A, EIF4B, EIF4EBP1, ENO1, ENO2, ENO3, EPHA2, EPHX1, FAM120A, FASN, FDPS, FERMT2, FERMT3, FKBP1A, FLG, FLNA, FLNB, FLNC, FSCN1, FTL, G6PD, GANAB, GAPDH, GARS1, GCA, GDI2, GGTLC1, GMPS, GNAI2, GSR, GYS1, H1-4, H2AC25, H4C1, HBA1, HDGF, HINT1, HMGB2, HNRNPA1, HNRNPA2B1, HNRNPA3, HNRNPAB, HNRNPD, HNRNPK, HNRNPU, HSP90AA1, HSPA4, HSPA5, HSPA8, HSPD1, HSPH1, HYI, ILF3, IMPDH2, IPO5, IQGAP1, KDM5D, KIF7, KPNB1, KRT1, KRT10, KRT18, KRT2, KRT7, KRT9, KYNU, LARP1, LCMT1, LCP1, LDHB, LIPE, LMNA, LRRC47, LTF, MAP1B, MCCC2, MMP9, MPG, MPO, MSN, MSRA, MYH10, MYH9, MYL12B, MYL9, MYOF, NASP, NDRG1, NECAP2, NHERF1, NIT2, NPEPPS, NPTN, NUCKS1, NUCLEOLIN, NUDT3, OLA1, OSGEP, OXR1, PAK2, PARK7, PDCD10, PDE12, PDIA3, PDIA6, PEA15, PGD, PGK1, PGLS, PGM1, PGM2, PITHD1, PKM, PLAUR, PLCG1, PLEC, PLRG1, PNP, PPIL1, PPP1R14B, PRDX5, PRKCSH, PRMT5, PSMA1, PSMA2, PSMA5, PSMB2, PSMB3, PSMB8, PSMC4, PSMC5, PSME2, PSPC1, PYGB, QTRT2, RABGGTA, RBMX, REXO2, RNH1, RPA2, RPL23A, RPL27, RPL29, RPL5, RPLP0, RPLP2, RPP30, RPS11, RPS14, RPS15A, RPS20, RPS27A, RPS3, RPS3A, RPSA, RTN4, RUVBL1, S100A8, SDHA, SEC24C, SERBP1, SERPINB6, SERPINH1, SF1, SF3A1, SFPQ, SH3BGRL3, SLC37A1, SND1, SNRPC, SOD1, SORD, SPTAN1, SPTBN1, SRSF1, SRSF2, SRSF3, SRSF7, STIP1, STMN1, STRA6, TAGLN2, TALDO1, TGM2, TJP1, TKT, TLN1, TMPO, TOP1, TP53RK, TPD52L2, TPI1, TPP2, TRA2B, TRIP10, TSPEAR, TST, TUBA1A, TUBB1, TUBB2A, TXNDC17, UBA1, UBE2K, UBE2V1, UBR4, UFD1, UGDH, USP39, VAC14, VARS1, VCL, VCP, VIM, WDR44, XPNPEP1, XPO1, XRN2, YBX1, YWHAE, YWHAQ, ZNF185, ZYX

Column: 41598_2025_11807_MOESM3_ESM.xlsx-MDA231_total_for_figure2-3-Unnamed_3
Genes (56): ACTN4, ALDH7A1, ANXA2, ANXA3, AP1M1, APEX1, CALM3, CAPN2, CST3, DCTPP1, DDB1, DPYSL2, DYNC1LI1, EDF1, EEF1A1, EEF1D, FLNA, GAPDH, H1-4, HDGF, HINT1, HMGB2, HNRNPAB, HNRNPD, HNRNPK, HSP90AA1, HSPA5, HSPH1, OLA1, PKM, PLAUR, PLCG1, PRKCSH, PSMA1, PSME2, PSPC1, RBMX, RPL23A, RPLP2, RPP30, RPS15A, RPS27A, RPS3, SDHA, SOD1, SPTBN1, SRSF3, STRA6, UBE2V1, VAC14, VCL, VCP, WDR44, YWHAE, ZNF185, ZYX

Column: 41598_2025_11807_MOESM3_ESM.xlsx-MDA231_cit_for_figure2-3-Unnamed_1
Genes (44): ACTN4, ALDH7A1, ANXA2, ANXA3, AP1M1, APEX1, CALM3, CAPN2, CST3, DCTPP1, DDB1, DYNC1LI1, EDF1, EEF1A1, FLNA, GAPDH, H1-4, HDGF, HINT1, HMGB2, HNRNPAB, HNRNPD, HNRNPK, HSP90AA1, HSPH1, PKM, PLAUR, PLCG1, PRKCSH, PSMA1, PSME2, PSPC1, RBMX, RPL23A, RPLP2, RPP30, RPS3, SDHA, SRSF3, VAC14, VCL, VCP, ZNF185, ZYX

Column: 41598_2025_11807_MOESM3_ESM.xlsx-NEP_vs_Apo_for_figure2-Unnamed_1
Genes (33): ACTB, ALYREF, ARHGDIB, BTF3L4, CAT, DCTPP1, DDB1, EDF1, GAPDH, GDI2, H1-4, H4C1, HMGB2, HNRNPA2B1, HNRNPAB, HNRNPK, HSP90AA1, IMPDH2, NUCLEOLIN, PLAUR, PSPC1, RBMX, RPL29, RPL5, RPP30, RPS3A, SERBP1, SRSF3, SRSF7, TAGLN2, TMPO, TRA2B, ZNF185

Column: 41598_2025_11807_MOESM5_ESM.xlsx-Cit_LM3_vs_apoDBs-Gene
Genes (232): ACTB, ACTN1, ACTN4, ADI1, AGO2, AHNAK, AIF1, AIFM1, AKR1A1, AKR1B1, AKR1B10, ALAD, ALDH3A1, ALDH7A1, ALDOA, ALYREF, ANXA11, ANXA2, ANXA3, ANXA5, ANXA6, AP1M1, APEX1, ARHGDIB, ARPC1B, ARPC2, ATIC, ATOX1, ATP11B, ATP6V1B2, AZU1, BTF3L4, CALM3, CALR, CANX, CAPN1, CAPN2, CAPZB, CAST, CAT, CAVIN3, CCT3, CDA, CNPY2, CORO1A, CPSF6, CST3, CTSG, DBI, DBNL, DCTD, DCTN2, DCTPP1, DDB1, DEK, DPYSL2, DYNC1LI1, EEF1A1, EEF1D, EEF2, EIF2S3, EIF4B, ENO1, ENO2, ENO3, EPHX1, FAM120A, FASN, FERMT3, FKBP1A, FLG, FLNA, FLNB, FLNC, FSCN1, FTL, G6PD, GAPDH, GARS1, GCA, GDI2, GMPS, GNAI2, GSR, GYS1, H1-4, H2AC25, H4C1, HBA1, HDGF, HINT1, HMGB2, HNRNPA1, HNRNPA3, HNRNPD, HNRNPU, HSP90AA1, HSPA4, HSPA5, HSPH1, ILF3, IMPDH2, IPO5, IQGAP1, KDM5D, KPNB1, KRT1, KRT10, KRT2, KRT7, KRT9, KYNU, LARP1, LCMT1, LCP1, LDHB, LIPE, LMNA, LRRC47, LTF, MMP9, MPO, MSN, MSRA, MYH10, MYH9, MYL12B, MYOF, NASP, NDRG1, NECAP2, NHERF1, NIT2, NPEPPS, NUCLEOLIN, NUDT3, OLA1, OSGEP, PARK7, PDCD10, PDIA3, PEA15, PGD, PGK1, PGLS, PGM1, PGM2, PITHD1, PKM, PLAUR, PLCG1, PLEC, PLRG1, PNP, PPIL1, PRDX5, PRMT5, PSMA2, PSMA5, PSMB3, PSMB8, PSPC1, PYGB, QTRT2, RABGGTA, RBMX, REXO2, RNH1, RPA2, RPL23A, RPL27, RPL29, RPL5, RPLP0, RPLP2, RPP30, RPS11, RPS15A, RPS20, RPS27A, RPS3, RPS3A, RPSA, RTN4, RUVBL1, S100A8, SDHA, SEC24C, SERPINB6, SERPINH1, SF1, SH3BGRL3, SLC37A1, SND1, SNRPC, SOD1, SORD, SPTBN1, SRSF1, SRSF3, SRSF7, STIP1, STMN1, STRA6, TAGLN2, TALDO1, TGM2, TKT, TLN1, TPD52L2, TPI1, TPP2, TRA2B, TRIP10, TSPEAR, TST, TUBA1A, TUBB2A, UBA1, UBE2K, UBE2V1, UFD1, VARS1, VCL, VCP, VIM, WDR44, YBX1, YWHAE, YWHAQ, ZNF185, ZYX

Column: 41598_2025_11807_MOESM5_ESM.xlsx-Abundances_PC9-par_vs_apoD-Gene
Genes (1482): A1BG, AARS1, ABAT, ABCB8, ABCC1, ABCE1, ABCF1, ABCF2, ABHD14B, ABI1, ABRACL, ACAA2, ACACA, ACAT2, ACIN1, ACLY, ACO2, ACOT1, ACOT7, ACP1, ACSL4, ACTB, ACTG2, ACTL6A, ACTN1, ACTN2, ACTN4, ACTR2, ACTR3, ACY1, ACYP1, ACYP2, ADA, ADH5, ADK, ADRM1, ADSL, ADSS2, AGAP1, AGBL3, AGFG2, AGO2, AGO3, AGR2, AHCY, AHCYL1, AHNAK, AHSA1, AIFM1, AIMP1, AIP, AK1, AK2, AKAP12, AKR1A1, AKR1B1, AKR1B10, AKR1C1, AKR1C3, AKR7A2, AKT1S1, ALAD, ALB, ALCAM, ALDH16A1, ALDH1A3, ALDH3A1, ALDH9A1, ALDOA, ALDOC, ALYREF, AMOT, ANP32A, ANPEP, ANXA1, ANXA11, ANXA2, ANXA3, ANXA4, ANXA5, ANXA6, ANXA7, ANXA8, ANXA8L1, AP1B1, AP1G1, AP1M1, AP1M2, AP1S1, AP2A1, AP2A2, AP2B1, AP2M1, AP3D1, APEH, APEX1, APMAP, APOBEC3C, APOBEC3D, APP, ARCN1, ARF3, ARFIP1, ARHGAP1, ARHGDIA, ARHGDIB, ARIH1, ARMC3, ARPC1A, ARPC1B, ARPC2, ARPC3, ARPC4, ARPC5, ARPC5L, ARPP19, ASB6, ASDURF, ASS1, ATG3, ATG7, ATIC, ATL3, ATP12A, ATP1A1, ATP1B1, ATP1B3, ATP2A2, ATP5F1A, ATP5F1B, ATP6V0D1, ATP6V1A, B2M, BAG2, BAG3, BAG6, BAIAP2L1, BANF1, BCAM, BCAP31, BCAR1, BCAS2, BCAT1, BCLAF1, BID, BIN1, BKGD, BLVRA, BLVRB, BOLA2, BPNT1, BRCC3, BRIX1, BRK1, BROX, BSG, BUB3, BUD31, BZW1, BZW2, C1QBP, C1orf116, C8orf82, CACNA1A, CACYBP, CAD, CALB2, CALCOCO2, CALD1, CALM3, CALR, CALU, CAMK2D, CAND1, CANX, CAP1, CAP2, CAPG, CAPN1, CAPN2, CAPNS1, CAPRIN1, CAPS, CAPZA1, CAPZA2, CAPZB, CARM1, CARS1, CASP3, CAST, CAT, CAV1, CAVIN1, CAVIN3, CBR1, CBX1, CBX3, CBX5, CCAR1, CCAR2, CCDC124, CCDC142, CCDC25, CCDC27, CCDC6, CCNK, CCS, CCT2, CCT3, CCT4, CCT5, CCT6A, CCT7, CCT8, CD151, CD44, CD55, CD59, CD9, CDA, CDC37, CDC42, CDCP1, CDK5R1, CDK6, CDV3, CELF1, CENPA, CES1, CFDP1, CFL1, CGAS, CHML, CHMP1B, CHMP2A, CHORDC1, CHP1, CIAO2A, CKAP4, CLDND1, CLIC1, CLIC4, CLINT1, CLTA, CLTC, CLUH, CMAS, CMBL, CNBP, CNDP2, CNN1, CNOT1, CNOT12, CNP, CNTN3, CNTNAP4, COG4, COPA, COPB1, COPB2, COPE, COPG1, COPS2, COPS3, COPS4, COPS5, COPS6, COPS8, COPS9, COPZ1, CORO1B, CORO1C, COTL1, COX5B, COX6B1, CPNE1, CPNE3, CPOX, CPPED1, CPSF6, CRABP2, CREG1, CRIP1, CRK, CRYZ, CS, CSDE1, CSE1L, CSNK2A1, CSNK2B, CSRP1, CST3, CSTB, CSTF1, CSTF2, CSTF3, CTBP2, CTNNB1, CTNNBL1, CTNND1, CTPS1, CTSC, CTSD, CTTN, CUL1, CUL2, CUL3, CUL4B, CWC15, CYB5R3, CYCS, CYFIP1, CYRIB, CZIB, DAP, DARS1, DAZAP1, DBI, DBN1, DBNL, DCAF8L2, DCTD, DCTPP1, DDAH1, DDB1, DDB2, DDI2, DDX1, DDX17, DDX18, DDX21, DDX23, DDX39A, DDX39B, DDX42, DDX46, DDX5, DDX6, DERA, DHCR7, DHPS, DHX15, DHX9, DIABLO, DIAPH1, DKC1, DLAT, DLD, DLG1, DLST, DNAI1, DNAJA1, DNAJA2, DNAJB1, DNAJC7, DNAJC9, DNASE2, DNM1L, DNMT1, DNPEP, DPM3, DPP3, DPP9, DPYSL2, DSP, DSTN, DTYMK, DUSP23, DUT, DYNC1H1, DYNC1I2, DYNC1LI1, DYNLL1, DYNLRB1, DYNLT1, EBNA1BP2, ECH1, ECI1, EDF1, EEA1, EEF1A1, EEF1A2, EEF1B2, EEF1D, EEF1G, EEF2, EFHD2, EFTUD2, EGFR, EHD1, EIF1, EIF1AX, EIF2AK4, EIF2S1, EIF2S2, EIF2S3, EIF3A, EIF3B, EIF3C, EIF3D, EIF3E, EIF3G, EIF3H, EIF3I, EIF3J, EIF3K, EIF3L, EIF4A1, EIF4A2, EIF4A3, EIF4B, EIF4E, EIF4E2, EIF4G1, EIF4H, EIF5, EIF5A, EIF5B, EIF6, ELOB, EMD, EML2, EML4, ENAH, ENO1, ENO2, ENO3, ENOPH1, ENPP1, EPB41L2, EPCAM, EPDR1, EPHA2, EPPK1, EPRS1, EPS8L2, ERAP1, ERH, ERLIN1, ERO1A, ERP29, ESD, ESYT1, ETF1, ETHE1, EWSR1, EXOSC4, EXOSC6, EXOSC7, EZR, F3, FABP5, FAF1, FAH, FAHD1, FAM234A, FAM50A, FANCF, FARSA, FARSB, FASN, FBL, FBP1, FBXW11, FDPS, FEN1, FH, FKBP1A, FKBP2, FKBP3, FKBP4, FLII, FLNA, FLNB, FLNC, FLOT1, FLOT2, FLT1, FMR1, FNBP1, FSCN1, FTH1, FTO, FUBP1, FUS, FXN, FXR1, G3BP1, G6PD, GALNT2, GANAB, GAPDH, GAR1, GARS1, GART, GBE1, GCC2, GCLC, GCLM, GCN1, GCSH, GDA, GDI1, GDI2, GFPT1, GGCT, GLO1, GLOD4, GLP2R, GLRX, GLRX3, GLUD1, GLUL, GMDS, GMFB, GMPS, GNA13, GNAI2, GNAS, GNB1, GNB2, GNB4, GNG12, GNL1, GNPDA1, GNPNAT1, GNS, GOLGA6L6, GOLGA7, GOT1, GOT2, GPHN, GPI, GPRC5A, GPS1, GRHPR, GSN, GSPT1, GSR, GSS, GSTO1, GSTP1, GSTZ1, GTF2F1, GTF2H1, GTPBP1, GTPBP4, GYG1, GYS1, H1-2, H1-3, H1-4, H1-5, H2AC20, H2AC21, H2AC25, H2AX, H2AZ2, H2BC12, H2BC13, H2BC21, H3-3A, H3C1, H3C15, H4C1, HACD3, HACL2, HAGH, HARS1, HCFC1, HDAC2, HDGF, HDHD3, HDLBP, HEBP1, HEXB, HEXIM1, HGS, HIBCH, HK1, HLA-A, HLA-B, HLA-C, HLA-G, HMBOX1, HMGA1, HMGB1, HMGB2, HMGCS1, HMGN2, HMOX2, HNRNPA0, HNRNPA1, HNRNPA2B1, HNRNPA3, HNRNPAB, HNRNPC, HNRNPD, HNRNPDL, HNRNPF, HNRNPH1, HNRNPH3, HNRNPK, HNRNPL, HNRNPM, HNRNPR, HNRNPU, HNRNPUL1, HNRNPUL2, HP1BP3, HPCA, HPRT1, HSD17B10, HSD17B4, HSP90AA1, HSP90AB1, HSP90B1, HSPA1B, HSPA1L, HSPA4, HSPA5, HSPA6, HSPA8, HSPA9, HSPB1, HSPBP1, HSPD1, HSPE1, HSPH1, HTATIP2, HUWE1, HYOU1, HYPK, IARS1, IDH1, IDI1, IFT25, IGF2R, IGFBP4, IKBKE, ILF2, ILF3, IMPA1, IMPA2, IMPDH2, INSC, INTS13, IPO5, IPO7, IPO9, IQGAP1, IRGQ, ITGA2, ITGA3, ITGA6, ITGB1, ITGB3, ITGB4, ITPA, JPT1, JPT2, JUP, KARS1, KCTD12, KCTD3, KHDRBS1, KHSRP, KIF5B, KIFBP, KLK6, KPNA1, KPNA2, KPNB1, KRAS, KTN1, KYNU, LAMB1, LAMP1, LANCL1, LAP3, LARP1, LASP1, LBR, LCP1, LDHA, LDHB, LDLR, LGALS1, LGALS3, LGALS3BP, LGALS8, LIN7C, LMAN1, LMAN2, LMNA, LMNB1, LMNB2, LONP1, LRPAP1, LRPPRC, LRRC20, LRRC47, LRRC59, LRRFIP1, LSM2, LSM3, LSM5, LSM7, LSM8, LTA4H, LUC7L2, LUC7L3, LYPLA2, M6PR, MACF1, MACROH2A1, MAGOH, MAK16, MAP1B, MAP1S, MAP2K1, MAP4, MAPK1, MAPK3, MAPRE1, MARCKS, MAT2A, MAT2B, MATR3, MBOAT7, MCCC2, MCM2, MCM3, MCM5, MCM7, MCTS1, MDH1, MDH2, ME1, MEAK7, MELTF, MEMO1, METAP1, METAP2, MFHAS1, MIEN1, MIF, MMP14, MNAT1, MORF4L1, MPG, MPST, MRI1, MRPL39, MRTFB, MRTO4, MSN, MT1X, MTA2, MTAP, MTHFD1, MTPN, MTREX, MVD, MVP, MYDGF, MYG1, MYH14, MYH9, MYL12B, MYL6, MYO18A, MYO6, MYOF, NAA10, NAA15, NAA20, NAA50, NACA, NACA2, NAMPT, NANS, NAP1L1, NAP1L4, NARS1, NASP, NAT10, NAXE, NCBP1, NCKAP1, NDRG1, NDUFB5, NECAP2, NEDD8, NEK2, NEK9, NENF, NFU1, NHERF1, NHERF2, NHLRC2, NHP2, NIBAN2, NIF3L1, NIT2, NLE1, NME1, NME2, NMNAT1, NMT1, NNT, NONO, NOP10, NPC2, NPEPL1, NPEPPS, NPLOC4, NPM1, NPTN, NQO1, NQO2, NRDC, NSF, NSFL1C, NSUN2, NT5C1B, NT5DC1, NT5E, NUCKS1, NUCLEOLIN, NUDC, NUDCD1, NUDT16, NUDT5, NUMA1, NUP155, NUP214, NUP37, NUP50, NUP62, NUP93, NUP98, NUTF2, OLA1, OPA1, OSBP, OTUB1, P4HB, P4HTM, PA2G4, PAAF1, PABPC1, PABPC4, PACSIN2, PACSIN3, PAFAH1B1, PAFAH1B3, PAICS, PAIP1, PAK2, PALLD, PALM2AKAP2, PARK7, PARP1, PAXX, PBDC1, PCBD1, PCBP2, PCDHB7, PCMT1, PCNA, PCNP, PCYT2, PDAP1, PDCD6IP, PDE6D, PDIA3, PDIA4, PDIA6, PDLIM1, PDLIM5, PDLIM7, PDXDC1, PEBP1, PEPD, PFAS, PFDN1, PFDN2, PFDN4, PFDN6, PFKM, PFKP, PFN1, PFN2, PGAM1, PGD, PGK1, PGLS, PGM1, PGM2, PGM3, PGP, PGRMC1, PHB2, PHF5A, PHGDH, PHPT1, PIN1, PIR, PITPNA, PITPNB, PKM, PLAA, PLBD2, PLCB3, PLD3, PLEC, PLIN3, PLRG1, PLS1, PLS3, PMM2, PNP, PNPO, PODXL, POGLUT3, POLD2, POLR1C, POLR2A, POLR2H, POLR2L, POP1, POP7, POR, PPA1, PPA2, PPAT, PPCS, PPIA, PPIB, PPID, PPIF, PPL, PPM1F, PPM1G, PPME1, PPP1CA, PPP1R14B, PPP1R2B, PPP1R7, PPP2CB, PPP2R1A, PPP2R2A, PPP3CA, PPP3R1, PPP5C, PPP6C, PPWD1, PRDX1, PRDX2, PRDX3, PRDX4, PRDX5, PRDX6, PREP, PREPL, PRKACA, PRKAR2A, PRKCA, PRKCSH, PRKDC, PRMT1, PRMT5, PRNP, PRPF19, PRPF4, PRPF40A, PRPF8, PRPS2, PRPSAP1, PRPSAP2, PRRC1, PRRC2A, PRRC2C, PSAP, PSAT1, PSMA1, PSMA2, PSMA3, PSMA4, PSMA5, PSMA6, PSMA7, PSMB1, PSMB2, PSMB3, PSMB4, PSMB5, PSMB6, PSMB7, PSMB8, PSMC1, PSMC2, PSMC3, PSMC4, PSMC5, PSMC6, PSMD1, PSMD10, PSMD13, PSMD2, PSMD3, PSMD4, PSMD5, PSMD6, PSMD7, PSMD8, PSMD9, PSME1, PSME2, PSME3, PSME3IP1, PSME4, PSMF1, PSMG2, PSMG4, PSPC1, PSPH, PTBP1, PTGES, PTGES3, PTGR1, PTK2, PTMA, PTMS, PTPA, PTPN11, PUF60, PURA, PYGB, PYGL, PYM1, QNG1, QPRT, RAB11A, RAB14, RAB1A, RAB1B, RAB21, RAB2B, RAB5C, RAB6A, RAB7A, RABGGTB, RAC2, RACK1, RAD21, RAD23A, RAE1, RALB, RALY, RAMAC, RAN, RANBP1, RAP1B, RARS1, RBBP4, RBBP5, RBBP7, RBBP9, RBM12, RBM14, RBM25, RBM8A, RBMX, RBX1, RCC1, RCC2, RCN1, RCN2, RDX, RECQL, REXO2, RHOA, RHOC, RNF2, RNF40, RNH1, RNMT, RNPEP, RNPS1, ROCK2, RPA1, RPIA, RPL10, RPL10A, RPL11, RPL12, RPL13, RPL13A, RPL14, RPL15, RPL17, RPL18, RPL18A, RPL19, RPL21, RPL22, RPL23, RPL23A, RPL24, RPL26, RPL27, RPL27A, RPL28, RPL29, RPL3, RPL30, RPL31, RPL32, RPL34, RPL35A, RPL36AL, RPL37, RPL37A, RPL4, RPL5, RPL6, RPL7, RPL7A, RPL8, RPL9, RPLP0, RPLP1, RPLP2, RPN1, RPN2, RPP30, RPRD1B, RPS10, RPS11, RPS12, RPS13, RPS14, RPS15, RPS15A, RPS16, RPS17, RPS18, RPS19, RPS2, RPS20, RPS21, RPS23, RPS25, RPS26, RPS27A, RPS27L, RPS28, RPS3, RPS3A, RPS4X, RPS5, RPS6, RPS7, RPS8, RPS9, RPSA, RRBP1, RRM2, RSL1D1, RTCB, RTN4, RUVBL1, RUVBL2, S100A10, S100A11, S100A16, S100A6, SAE1, SAFB, SARS2, SART3, SBNO2, SCAMP2, SCAMP3, SCAMP4, SCARB2, SCRN1, SDCBP, SDF2, SDHA, SEC11A, SEC23B, SEC23IP, SEC24C, SEC24D, SEH1L, SEPTIN11, SEPTIN2, SEPTIN7, SEPTIN9, SERBP1, SERPINB1, SERPINB5, SERPINB6, SERPINB8, SERPINH1, SET, SETD7, SF1, SF3A1, SF3A3, SF3B1, SF3B2, SF3B3, SF3B4, SFN, SFPQ, SGTA, SH3BGRL, SH3BGRL3, SHMT1, SHMT2, SHPK, SKP1, SLC16A1, SLC16A3, SLC25A5, SLC25A6, SLC2A1, SLC2A3, SLC31A1, SLC3A2, SLC43A3, SLC44A2, SLC52A2, SLC7A1, SLC7A5, SLITRK6, SMARCA5, SMARCC2, SMC1A, SMC3, SMC4, SMPD4, SMS, SMU1, SMURF1, SND1, SNRNP200, SNRNP70, SNRPA, SNRPA1, SNRPB, SNRPB2, SNRPD1, SNRPD2, SNRPD3, SNRPE, SNRPF, SNRPG, SNW1, SNX5, SOD1, SORD, SPAG9, SPATA31H1, SPCS2, SPINT2, SPTAN1, SPTBN1, SPTBN2, SPTLC1, SQSTM1, SRM, SRP14, SRP19, SRP54, SRP9, SRPK1, SRSF1, SRSF10, SRSF2, SRSF3, SRSF5, SRSF6, SRSF7, SRSF9, SSB, SSBP1, SSR4, SSRP1, ST13, STAMBP, STIP1, STK25, STMN1, STRAP, STRN, STT3B, STUB1, STX4, STX6, SUB1, SUGT1, SUMF2, SUMO1, SUMO2, SUPT16H, SUPT5H, SUPT6H, SYAP1, SYNCRIP, SYT16, TACSTD2, TAF15, TAGLN2, TALDO1, TARDBP, TARS1, TBC1D24, TBCA, TBCB, TBL1XR1, TCAF1, TCHHL1, TCOF1, TCP1, TDP2, TDRD6, TES, TFG, TFR2, TFRC, TGM2, THOP1, THRAP3, TIAL1, TIMM10, TIPRL, TJP1, TKFC, TKT, TLE3, TLN1, TMED10, TMED5, TMOD3, TMPO, TNPO1, TOP1, TOP2A, TOP2B, TP53I3, TPD52, TPD52L2, TPI1, TPM1, TPM2, TPM3, TPM4, TPP2, TPR, TPT1, TRA2B, TRAP1, TRAPPC3, TRIM28, TRIP10, TRMT112, TRMT61A, TRNT1, TSLIG3B, TSN, TSPAN14, TST, TTLL12, TUBA1A, TUBA1C, TUBA4A, TUBA8, TUBB, TUBB1, TUBB3, TUBB4B, TUBB6, TUBG1, TUFM, TWF1, TWF2, TXLNA, TXN, TXN2, TXNDC17, TXNDC5, TXNDC9, TXNL1, TXNRD1, U2AF1, U2AF2, UACA, UAP1, UBA1, UBA2, UBAP2L, UBE2D1, UBE2E2, UBE2H, UBE2K, UBE2L5, UBE2N, UBE2O, UBE2V1, UBFD1, UBQLN1, UBQLN2, UBR4, UCHL1, UCHL3, UFD1, UGDH, UGGT1, UGP2, UMPS, UNC13D, UPF1, UQCRB, UQCRFS1, UROD, USP11, USP14, USP5, USP7, USP9Y, VAMP3, VAMP8, VAPA, VAPB, VARS1, VASP, VAT1, VBP1, VCL, VCP, VDAC1, VIM, VPS25, VPS26A, VPS29, VPS35, VTA1, WARS1, WASHC5, WDR1, WDR6, WDR77, WNK3, XPNPEP1, XPO1, XRCC5, XRCC6, XRN2, YARS1, YBX1, YBX3, YKT6, YTHDF3, YWHAB, YWHAE, YWHAG, YWHAH, YWHAQ, YWHAZ, ZBTB4, ZCCHC8, ZNF207, ZNF232, ZNF536, ZNF646, ZYX, ZZZ3
